Paper: PMC8321697 (part 2 of 3)
Gene lists read by software from the paper's tables and supplementary files (Rummagene). Names were converted to human gene symbols, whatever the organism studied; row order is not kept.

Column: mmc3.xlsx-cytokine-regulated_genes-Unnamed_5
Genes (373): ABCA10 ABCA12 ADAMTS16 ADAMTS18 ADCY5 ADGRB1 ADGRB2 ADGRF1 ADRA2C AKAP6 AKR1B10 ALDH1A3 AMIGO1 AMPD3 ANKRD34B ANKS4B ANXA13 AP1M2 ARB2A ARHGDIB ARRB1 ARSI ARVCF ASB5 ASPNAT ATP6V1E2 ATPSCKMT B4GALNT2 BCAS4 BFSP1 BIK BMF BMP6 BRINP2 BRSK2 C3orf18 C7orf57 CACNA1D CALB2 CALCB CAMK2B CBX2 CCDC141 CCDC169 CCDC60 CCKAR CDC42BPG CDK15 CDNF CDON CEBPA CERK CERS1 CFTR CHST6 CLDN11 CLDN16 CMTM4 CNN1 CNTNAP2 COL6A5 CPEB1 CRACD CSDC2 CSF2 CSMD3 CTNNA2 CXCL12 CXCL8 CXCR4 CYP1A1 CYP2U1 CYP39A1 CYP3A4 CYTL1 DGAT2 DGCR6 DIRAS2 DKK1 DLL3 DNAI1 DNAJC12 DOK5 DOK6 DPF3 DRAXIN DRC10 DSC3 DTX1 EEPD1 EFCAB12 EFHC2 EFR3B EGR3 EHD3 ELAPOR1 EML5 EMX1 EPB41L4B ERBB4 ERFE ERICH2 ERVMER34-1 ETV4 F13A1 F2RL2 FAHD2B FAM131C FAM171A1 FAM171A2 FAM227A FAM43A FAM78A FAT3 FAXC FBXL22 FEZ1 FILIP1 FLYWCH2 FNDC9 FOXS1 FREM3 FRMPD2 FSCN1 FUT1 FZD10 G0S2 GAS1 GCAT GDPD1 GDPD5 GJB1 GJB4 GLS GLYATL1 GNB1L GNG2 GPATCH11 GPER1 GSTA4 H1-5 H4C2 H4C4 H4C5 HAS2 HDAC5 HECW1 HEY1 HID1 HLA-DMB HOMER2 HS3ST2 HS3ST5 ICAM5 IGDCC4 IL17RD IL1A IL1B IL27RA INHBB ISM1 JAG2 KCNH3 KCNJ1 KCNJ3 KCNN4 KIAA1549L KIF21B KIF5A KLF15 KLHDC8B KLHL14 KLHL30 KLHL4 KRT15 KSR2 LAD1 LAMB4 LHFPL3 LILRB3 LMCD1 LOC728392 LONRF2 LRP3 LRRC17 LRRC20 LRRC73 LTB LTK LZTS1 MAGIX MC4R MCF2 MEDAG MEOX1 MESP1 MEX3B MFNG MLLT11 MMP10 MMP11 MPP7 MPV17L MRAP2 MT1H MTARC1 MTURN MUC12 MUC19 MYCL MYLK2 NAP1L2 NAP1L3 NDRG4 NGEF NOG NOS1 NOTCH3 NPAS1 NPBWR1 NRARP NT5DC2 ODAPH ODC1 OR4F15 OSBP2 P2RX6 P2RY2 P2RY6 PADI3 PAH PAIP2B PAK6 PALD1 PALM2AKAP2 PALM3 PALMD PCBP4 PCDHA10 PCDHA3 PCDHA6 PDE1A PDE1B PDE3B PDGFB PDGFRA PEG3 PHACTR3 PITPNM3 PKIA PKP1 PLAU PLEKHD1 PLLP PLXNA4 POU2F2 PPARD PPP2R2C PPP4R4 PRADC1 PREX1 PRKAR2B PRR36 PRSS22 PRSS3 PTAFR PTHLH PTPN22 PURG PYGO1 RAB11FIP4 RAB39B RAP1GAP RASAL1 RASL10B RCOR2 RDH10 REEP2 RERG RFLNB RGCC RGN RGS11 RGS9 RHBDL1 RHOV RNF125 RNF39 RTL1 S1PR1 SAC3D1 SAMD5 SAPCD2 SCAMP5 SCG2 SCN7A SCN8A SEMA6B SEMA6C SERPINB2 SERPINB4 SESN3 SGK2 SH2D2A SH3RF2 SHC3 SHH SHISA3 SIAH3 SLC14A1 SLC16A14 SLC16A6 SLC16A9 SLC22A3 SLC24A3 SLC29A2 SLC29A4 SLC2A4 SLC43A1 SLC44A5 SLC45A1 SLC4A3 SLC6A17 SLC9A2 SLN SMIM2 SMKR1 SMO SORBS2 SORL1 SPATA12 SPTBN4 SRGAP3 STRA6 STXBP4 SYNE4 SYPL2 SYT12 SYT16 TAGLN3 TDRD5 TDRD6 TGFBR3L TLE2 TMCC2 TMEM117 TMEM156 TMEM170B TMEM35A TMSB15A TNFRSF10D TNFRSF9 TNNI1 TP53TG5 TRPM8 TTC29 TUBA1A TUBA4A TUBA4B TUBAL3 TUBB2B ULBP1 UNC5CL VASH1 VAV1 VEPH1 VPS37D WFDC3 WNT7A WNT9A XKRX ZNF540 ZP3

Column: mmc3.xlsx-cytokine-regulated_genes-Unnamed_7
Genes (923): A2M AANAT ABHD16A ABO ABRA ACBD7 ACKR3 ACKR4 ACSL5 ACSM1 ACSM5 ACSS1 ACVR1C ACVRL1 ACY3 ADAM20 ADAM21 ADAM32 ADAMTS8 ADAMTSL1 ADAT3 ADGRB3 ADGRF3 ADGRF4 ADGRG2 ADH1C ADH4 AFF2 AGMO AJM1 ALDOB ALK ALPK1 ANGPT1 ANGPT2 ANGPTL1 ANGPTL2 ANGPTL3 ANGPTL4 ANGPTL7 ANKRD22 ANKRD30BL ANO4 ANXA10 APOBEC3D APOBEC3F APOBEC3G APOL1 APOL2 APOL3 APOL4 APOL6 ARAP2 ARG1 ARHGAP20 ARID1A ARL14EPL ARL9 ARPP21 ASAP3 ASGR1 ASPHD2 ATF3 ATF7 ATN1 ATP10B ATP8B4 ATXN7 AUTS2 B2M B3GALT2 B3GNT6 BARX1 BATF2 BATF3 BCL2A1 BCL2L14 BCL9L BCO1 BCORL1 BDKRB2 BEGAIN BGN BICD1 BICRA BLNK BMP8B BPGM BRD4 BST2 BTC BTLA BTN3A1 BTN3A2 BTN3A3 C15orf61 C17orf78 C19orf38 C1QL2 C1R C1S C1orf21 C2 C20orf141 C2CD4A C2orf66 C3 C3AR1 C4orf51 C6orf163 CA1 CABCOCO1 CACNA1A CADPS2 CALHM6 CAMK1D CAPS2 CARD16 CASP1 CASP10 CASP4 CASP7 CASZ1 CATSPERE CBR3 CC2D2B CCDC200 CCDC68 CCDC9B CCKAR CCL5 CCL7 CCNK CD274 CD34 CD38 CD40 CD47 CD74 CDH11 CEACAM1 CEP131 CEP295NL CETP CFAP119 CFH CHERP CHODL CHRM5 CHRNA1 CHRNA3 CHRNB4 CIC CIITA CIMAP1B CLDN14 CLDN18 CLDN20 CLEC2B CLEC2D CLIC5 CLIP3 CMPK2 CNGB3 CNMD COL10A1 COL1A1 COL25A1 COL5A1 COL6A3 CPEB3 CPT1A CPXM1 CPZ CREBBP CRISPLD1 CRTC1 CSF1 CTSO CTSS CX3CL1 CXCL10 CXCL11 CXCL9 CYGB CYLD CYP24A1 CYP2J2 CYP4A22 DACT2 DCC DDX4 DDX60 DDX60L DES DGKG DHX58 DISC1 DLGAP4 DNAH11 DNPEP DOC2A DOCK10 DRAXIN DRD5 DSC1 DTX3L DYNLT2 EBF3 EBF4 ECEL1 ECM2 EDNRA EGR1 EGR2 EGR3 EHD2 EHMT1 EID3 EIF2AK2 ELAVL2 ELK4 ELN EN2 ENG ENPP2 EP300 EP400 EPPK1 EPSTI1 ERAP1 ERAP2 ERVFRD-1 ETV7 EVI2A EVI2B EXOC3L4 EYS F2RL2 FAM117B FAM124A FAM177B FAM186A FAT4 FBLN5 FBRS FBXO6 FCGBP FCGR2A FEZF2 FLG2 FLT3LG FLT4 FMN1 FN3K FNDC1 FOLH1 FOXC2 FOXF2 FOXI3 FOXP4 FRMD3 FRMPD4 FSIP2 FST FYB1 GAS7 GATAD2B GBP1 GBP2 GBP3 GBP4 GBP5 GBP6 GBP7 GCNT7 GDF2 GDF6 GFRA2 GIMAP2 GJD3 GK3 GLI2 GLI3 GLIPR1L1 GLIS1 GLIS2 GMPR GNRHR GPM6B GPR132 GPR135 GPR18 GPR183 GPR21 GPR22 GPR34 GPR52 GPR82 GPRIN2 GRAMD1B GRIK1 GRIK5 GRM3 GRM4 GRM8 GSAP GSDMD GYPC H4C12 HAPLN3 HAS2 HCFC1 HEG1 HELB HELZ2 HERC5 HERC6 HEY2 HGF HHLA2 HIC1 HIPK2 HIVEP3 HLA-B HLA-C HLA-DMA HLA-DMB HLA-DOA HLA-DOB HLA-DPA1 HLA-DPB1 HLA-DQA1 HLA-DQB1 HLA-DQB2 HLA-DRA HLA-DRB1 HLA-DRB5 HLA-E HLA-F HLA-G HLX HNRNPD HORMAD1 HOXA7 HOXA9 HRNR HS3ST3A1 HSH2D HTR2B ICA1L ICAM1 ICAM4 IDO1 IFI16 IFI27 IFI30 IFI35 IFI44 IFI44L IFI6 IFIH1 IFIT1 IFIT1B IFIT2 IFIT3 IFIT5 IFITM1 IFITM3 IFNE IFNK IGFBPL1 IGFLR1 IGSF6 IKBKE IKZF2 IKZF4 IL10RA IL11 IL12A IL12RB1 IL12RB2 IL15 IL15RA IL18BP IL18R1 IL22RA1 IL32 IL33 IL4I1 IL7 IL7R IMPG1 INAVA INHBA INPP5J IPCEF1 IQGAP2 IRAG2 IRF1 IRF2 IRF7 IRF8 IRF9 ISG15 ISG20 ITGA10 ITGA2 ITGA6 ITK JAK2 JAM2 JPH2 JUNB KCNC3 KCNG3 KCNIP4 KCNJ13 KCNJ2 KCNJ9 KCNMB2 KCNRG KCNT2 KDM6B KDR KIAA0040 KIAA0319 KIAA0408 KIAA1217 KIF18A KLF4 KLHDC7B KLK10 KMT2A KMT2C KMT2D KMT2E KRT17 KRT6A L3HYPDH LAMA2 LAMP3 LAP3 LARGE1 LBH LDHAL6A LDLRAD4 LGALS9 LHFPL1 LIMK1 LMO2 LMO3 LONRF2 LRATD1 LRCH2 LRP1B LRP2 LRP2BP LRRC19 LRRC4 LRRC4C LRRC66 LRRN3 LRRTM2 LTBP2 LTBP4 LTF LUC7L2 LVRN LXN LY75 LYPD5 LYZ LZTS1 MAB21L1 MAB21L2 MAK MAML2 MAMLD1 MAP2 MAPK8IP2 MATK MBD5 MBD6 MCUB MDGA1 MDK MED15 MEF2C MEGF11 METTL24 MGRN1 MIA2 MIDEAS MLANA MLKL MLXIP MMP25 MMP9 MR1 MT1A MT2A MUC1 MUC16 MUC6 MX1 MX2 MXRA5 MYADM MYB MYCBP2 MYH14 MYL4 MYLK4 MYO1H MYRFL N4BP2L1 NAV1 NAV3 NCMAP NCOA6 NCOR2 NDST3 NEB NEFM NELL2 NEURL3 NFAT5 NFIC NFIX NGFR NICOL1 NKAIN3 NKD2 NKX3-1 NLGN4Y NLRC5 NLRP14 NLRP3 NME9 NMI NOD2 NOS2 NOVA1 NPAP1 NPAS3 NPC1L1 NPIPB11 NPIPB3 NPIPB5 NPTX1 NR1D1 NR5A1 NREP NRG4 NRK NRSN1 NTN1 NTNG2 NUB1 NUTM2G NWD1 NYAP2 OAS1 OAS2 OAS3 OASL OGFR OGN OMD OMG OR2AT4 OR4F15 OR52B6 OR6T1 OTOGL OTX1 P2RX7 P2RY1 PABIR3 PARP10 PARP11 PARP12 PARP14 PARP3 PARP8 PARP9 PATL1 PATL2 PAX2 PCDH17 PCDH18 PCDH19 PCDH7 PCDH9 PCDHB15 PCDHGA12 PCDHGB2 PCGF2 PCLO PCSK1 PCSK1N PCSK6 PDC PDCD1LG2 PDE10A PDGFRA PDLIM7 PGAP1 PGBD5 PGR PHACTR1 PHC3 PHF11 PIGR PIK3AP1 PIK3C2G PITX1 PKD1L2 PLA1A PLAAT2 PLAAT4 PLCH1 PLD5 PLEC PLEKHF1 PLEKHG1 PLEKHG4B PLEKHG7 PLN PLP1 PLSCR1 PLSCR4 PM20D1 PMAIP1 PML POLR2A POM121C POPDC1 POU2F3 POU3F2 POU5F1B POU5F2 PP2D1 PPP1R13L PRAF2 PRAG1 PRDM1 PRG4 PRH2 PRKRIP1 PRLR PROSER1 PROX1 PRR12 PRR16 PRR36 PRRC2C PRRG4 PRRT2 PRSS48 PSMA4 PSMB10 PSMB8 PSMB9 PSME2 PSORS1C2 PTH2R PTN PTPN12 PTPN23 PXT1 PYCARD RAB11B RAB19 RAB27B RAB43 RAPH1 RARRES1 RASGRF1 RASGRP3 RBCK1 RCAN2 RCSD1 RELN RERE RFTN2 RFX7 RGS7 RHBDF2 RHBDL2 RHD RHOJ RIGI RILP RIMS2 RIPOR1 RIPOR2 RND1 RND3 RNF113B RNF114 RNF133 RNF148 RNF19B RNF213 RORB RSAD2 RSPO3 RTP4 RUNX1 RYR2 RYR3 S1PR2 SACK1A SAMD9 SAMD9L SAMHD1 SCARF1 SCN1A SCN3B SCN5A SCN9A SECTM1 SEMA6B SEPTIN4 SERPINB9 SERPIND1 SERPINF2 SERPING1 SERTM2 SETBP1 SETD1A SETD1B SFMBT2 SFT2D2 SHANK1 SHANK3 SHFL SHOC1 SIDT1 SIPA1L3 SIRPB1 SIRPD SKI SLAMF8 SLC12A5 SLC12A7 SLC15A3 SLC17A8 SLC1A3 SLC25A22 SLC25A28 SLC27A2 SLC2A5 SLC32A1 SLC38A4 SLC4A10 SLC51B SLC7A8 SLC9A1 SLC9C1 SLFN5 SLIT2 SLITRK2 SMCO2 SMG1 SMIM18 SMLR1 SMTNL1 SNTG2 SOCS1 SOD2 SOS1 SOX5 SOX9 SP100 SP110 SP140L SP2 SPAAR SPARCL1 SPATA1 SPDYE1 SPDYE5 SPDYE6 SPEN SPMIP2 SPSB4 SRCAP SRGAP1 SRRM2 SSC4D SSC5D SSPN SSTR2 STAT1 STAT2 STEAP4 STX11 STXBP5L SULT1C3 SUMO4 SV2B SYNPO SYNPO2 SYT15 TACR1 TAF15 TAP1 TAP2 TAPBP TAPBPL TAS2R10 TAS2R13 TAS2R14 TAS2R19 TAS2R20 TAS2R30 TAS2R31 TAS2R43 TAS2R46 TAS2R50 TBX3 TCAF2 TCF7L2 TDRD7 TENM1 TENT5C TESK2 TEX101 TEX29 TFAP2A TGFB1 THEMIS2 TICAM1 TLDC2 TLE4 TLR2 TLR3 TLR4 TMEM140 TMEM229B TMEM72 TMPRSS11A TMPRSS11D TMPRSS3 TNFRSF14 TNFRSF18 TNFRSF1B TNFSF10 TNFSF13B TNRC18 TNS4 TOX TOX3 TPGS1 TPP1 TRAFD1 TRANK1 TRAPPC5 TRHR TRIB2 TRIM14 TRIM21 TRIM22 TRIM31 TRIM56 TRIM58 TRIM69 TRPC5 TRPM3 TRPS1 TSHR TSPYL6 TTC6 TTLL6 TTN TUBA3D TUBA8 TVP23C TXLNB TYMP UBA7 UBD UBE2L6 UNC5A UNC5C UPP1 USF3 USH2A USP18 UTRN VAMP5 VEGFC VNN2 VPS13C WARS1 XAF1 XPR1 XRN1 ZBP1 ZBTB20 ZBTB7A ZC3HAV1 ZFHX2 ZFHX3 ZFHX4 ZFP36L1 ZFP36L2 ZFPM2 ZMIZ1 ZMYND15 ZNF114 ZNF267 ZNF385A ZNF467 ZNF536 ZNF703 ZNF711 ZNF865 ZNFX1 ZSWIM9

Column: mmc3.xlsx-cytokine-regulated_genes-Unnamed_8
Genes (134): ACOT1 ADGRF1 ADM5 AKR1C1 ALDH1A1 ALDH1L1 ALDH8A1 AMIGO1 ANKS1B AQP4 ARHGEF25 ARHGEF38 BANF1 BCAS4 BMP6 C1GALT1C1L CACNA1D CASR CATSPER3 CCNB3 CEBPA CHDH CHI3L2 CLDN11 CLDN16 COL6A5 CPEB1 CPED1 CYP1A1 CYP3A4 DGAT2 DIRAS2 DKK1 DKK2 DOK5 EEF2KMT EFNA1 EPHX2 FAXC FGFBP1 FUT1 GDF5 GLYATL1 GNB3 GOLT1A GPD1 GRHL1 GRIA4 GSTA4 HEY1 HPGD HR HS3ST1 HSPE1 INSC KCNJ1 KCNJ12 KITLG KNDC1 LOXL3 MASP1 MEI4 MISFA MRPL12 MT1B MYCL MYRIP NAP1L2 NAP1L3 NAPSA NARS2 NAT8 NT5M P2RY11 PABPC4L PAIP2B PCDH20 PHEX PILRA PRODH PSAT1 PTAFR PWWP3B PYGO1 RANGRF RAP1GAP RASL11A RASSF6 RERG RHOV RNF43 RPL18A RSPH14 S1PR1 SAMD13 SCAMP5 SERPINB3 SERPINB4 SERPINB7 SFXN4 SLC10A2 SLC16A9 SLC17A1 SLC17A3 SLC25A19 SLC29A2 SLC2A2 SLC30A2 SLC3A1 SLC9A2 SMKR1 SMTNL2 SPX SST ST8SIA1 STRIP2 SYNGR1 SYT16 TFEC TFRC TLE6 TM4SF18 TM4SF4 TMEM178A TMPRSS4 TNNI1 TRPC6 TRPC7 TSLP UGT1A9 UNC5CL WFDC2 XKR9 ZP3

Column: mmc3.xlsx-cytokine-regulated_genes-Unnamed_10
Genes (1511): A1CF AAK1 ABAT ABCA10 ABCA12 ABCA13 ABCA4 ABCA5 ABCA6 ABCA9 ABHD12B ABO ABRA ABTB2 ACER3 ACKR3 ACKR4 ACRV1 ACSL4 ACSL5 ACSL6 ACSM1 ACSM6 ADAM20 ADAM21 ADAM28 ADAMTS20 ADAMTS6 ADAMTS9 ADAMTSL1 ADCY10 ADCY4 ADCY8 ADGRF1 ADGRG2 ADGRV1 ADH1A ADH4 ADM ADORA2A ADRA1D AFF2 AFF3 AGMO AGO3 AGXT2 AHI1 AICDA AKAP13 AKAP9 AKR1B1 ALB ALDOB ALG13 ALK ALKAL2 ALMS1 ALOX5AP ALOXE3 ALX4 AMIGO2 AMPD3 ANG ANGPT2 ANGPTL1 ANGPTL3 ANGPTL7 ANKDD1A ANKRD10 ANKRD12 ANKRD18A ANKRD30BL ANKRD36 ANKRD36B ANKRD36C ANKRD37 ANKRD61 ANO7 ANPEP ANXA10 AP1S2 APAF1 APBA1 APLN APOBEC4 APOL3 AQP9 ARFGEF3 ARG1 ARHGAP11B ARHGAP17 ARHGAP22 ARHGAP26 ARHGAP31 ARHGAP40 ARHGEF33 ARHGEF4 ARHGEF6 ARHGEF7 ARID1A ARID3A ARL10 ARL13A ARL14 ARL6 ARPP21 ARR3 ARRDC3 ASAH2B ASB14 ASPN ASTN1 ASXL3 ATAD5 ATF3 ATF7 ATG7 ATG9B ATN1 ATP10B ATP13A3 ATP2B1 ATP5MGL ATP6V1C2 ATXN1 ATXN7 AVPR1B B3GALT2 B3GNT5 B3GNT6 B3GNT7 BAALC BACH1 BATF3 BBC3 BBLN BBOX1 BCL2A1 BCL2L14 BCL2L15 BCL9L BCORL1 BDKRB1 BDKRB2 BEND5 BEST1 BGN BICD1 BICDL2 BICRA BID BIK BIRC2 BIRC3 BIRC6 BLID BLTP1 BMAL2 BMP2 BMPR2 BNIP3 BPGM BPTF BRCA2 BRD4 BRINP2 BRIP1 BTG1 BTLA BTN2A2 C11orf16 C11orf42 C11orf96 C15orf62 C17orf78 C1QTNF1 C1QTNF7 C1orf21 C20orf141 C2orf66 C2orf72 C2orf92 C3 C3orf49 C3orf52 C3orf70 C6orf132 C6orf163 C6orf58 C8A C9orf152 C9orf72 CA1 CA10 CA8 CACNA1A CACNB2 CACNB4 CACNG8 CADM1 CALCA CALHM6 CAMK1D CAMK1G CAPN6 CARD6 CARMIL3 CASP10 CASP7 CATSPERE CAV1 CAVIN4 CBL CBR3 CC2D2B CCDC146 CCDC17 CCDC184 CCDC196 CCDC200 CCDC60 CCDC7 CCDC73 CCDC80 CCDC83 CCDC9B CCL11 CCL2 CCL20 CCL28 CCL5 CCL7 CCNA1 CCNK CCSAP CD160 CD1D CD200 CD209 CD226 CD274 CD34 CD40 CD44 CD47 CD69 CD80 CD82 CD83 CDC14A CDC42BPA CDCP1 CDH18 CDH5 CDK6 CDKL5 CDKN2B CDV3 CDYL2 CEACAM1 CELF3 CEMIP CEP128 CEP350 CEP85L CFAP44 CFAP69 CFAP96 CFB CFTR CH25H CHD9 CHI3L2 CHRM5 CHRNA2 CHRNB2 CHST2 CHST4 CILP2 CKAP2L CKMT2 CLDN18 CLDN20 CLEC2B CLEC2D CLEC4E CLHC1 CLIC6 CMPK2 CNGB3 CNKSR2 CNMD CNTN2 CNTNAP2 COL10A1 COL15A1 COL16A1 COL25A1 COL5A1 COL6A6 COL7A1 COLEC10 COLEC12 COLGALT2 COXFA4L3 CPAMD8 CPED1 CPLANE1 CPXM1 CPXM2 CREB3L2 CREB5 CREBBP CRHR2 CRTAC1 CRYBA1 CRYBG3 CSF1 CSF2 CSF3 CSGALNACT1 CSMD1 CSPG5 CST2 CTAGE6 CTHRC1 CTNND2 CTSE CTSK CTSS CTXND1 CUBN CXCL1 CXCL10 CXCL11 CXCL12 CXCL16 CXCL2 CXCL3 CXCL5 CXCL6 CXCL8 CXCR4 CXCR6 CYB5R2 CYP26C1 CYP2S1 CYP3A5 CYP3A7 CYP4A22 CYP4Z1 CYP7B1 DAAM1 DAB1 DACT1 DAPK2 DAPP1 DAW1 DAZL DCC DCDC1 DCHS2 DCLK1 DCLK3 DDIT4 DDX60 DDX60L DENND2B DENND5A DGKB DGKE DGKH DHRS13 DIAPH2 DIPK2A DISC1 DISP3 DMTF1 DNAH11 DNAH12 DNAH3 DNAJB5 DNAJB7 DNER DNHD1 DNMT3L DOCK10 DOCK7 DOK3 DOK6 DPYSL4 DRC10 DRP2 DSE DST DTNA DTX2 DUSP10 DUSP7 DUSP8 DYNC1H1 DYNC2H1 EBI3 EBLN2 ECM2 ECT2L EFCAB9 EGFR EHD1 EHD3 EHF EHMT1 EID3 ELAVL2 ELF3 ELMO1 EMSY EN2 ENO2 ENO4 ENPP3 EP300 EP400 EPCIP EPGN EPHA3 EPS15L1 EPSTI1 ERAP2 EREG ERN1 ERO1A ERO1B ERVFRD-1 ESM1 ETS1 ETV6 EVI2A EVI2B EXOC3L4 EYA1 EYS F5 FABP2 FABP6 FAM110C FAM117B FAM177B FAM186A FAM20A FAM219A FAT1 FCAMR FCGBP FCMR FCRLA FER FEZ1 FGD6 FGF7 FLACC1 FLG2 FLT1 FMN1 FMNL2 FMNL3 FNBP1 FNDC1 FNDC3B FNDC5 FNDC9 FOSB FOXD4L1 FOXI3 FREM3 FRK FRMD4B FRMD5 FSD1L FSIP2 FSTL1 FTH1 FUT4 FUT8 FYB2 G0S2 GABBR1 GABRB2 GABRE GABRR2 GAL GALNT15 GARIN1A GBA3 GBP1 GBP2 GBP4 GBP5 GBP7 GCH1 GCNT7 GCSAM GDA GDNF GFPT2 GHRL GJA4 GJB2 GJB7 GJC1 GJD4 GK GK3 GLIPR1L1 GLIS3 GLRA1 GLS GLYATL2 GNA14 GNA15 GNAO1 GNAT2 GNG4 GNRH1 GNRHR GOLGA7B GP5 GPC5 GPHA2 GPM6B GPR132 GPR141 GPR146 GPR151 GPR155 GPR17 GPR18 GPR183 GPR21 GPR22 GPR34 GPR37L1 GPR52 GPR55 GPR68 GPR75 GPR82 GPR88 GPRC5D GPX2 GREM1 GRHL2 GRIA3 GRIK1 GRIN2A GRIN3A GRK3 GRK5 GRM7 GRPR GSAP GUCY1A2 GYPE GYS1 HAS2 HAS3 HBEGF HDAC9 HEATR9 HELZ HELZ2 HEPHL1 HERC1 HERC6 HGF HHIP HHLA2 HIGD1C HILPDA HIVEP2 HLA-DOB HLA-DQA1 HLA-DRB1 HLA-E HLA-G HLX HMBOX1 HMGA2 HMGCS1 HNRNPU HOOK3 HORMAD1 HOXD11 HPGDS HPSE HRNR HS3ST3B1 HS6ST3 HSD11B1 HSPG2 HTR2B HTR7 HTRA4 HUS1B HUWE1 ICA1L ICAM1 ICAM4 ICOSLG IDO1 IER3 IFI44 IFNAR2 IFNE IFNGR1 IFNGR2 IFNK IFNLR1 IGDCC4 IGF1 IGFBP5 IGFBPL1 IGFL1 IGSF10 IGSF6 IKBKE IKZF1 IKZF4 IL10RA IL11 IL12RB1 IL12RB2 IL15RA IL17C IL18R1 IL1A IL1B IL1RAP IL20RB IL22RA1 IL23A IL24 IL33 IL4I1 IL6 IL7 IL7R IMPG1 INHBA INHBE INO80D INSIG1 INSIG2 INSM2 INSYN2A INTS6L IQCN IQGAP2 IRAK2 IRAK3 IRF1 ISG20 ISM2 ITGA1 ITGA2 ITGAM ITGB8 ITPR2 IZUMO4 JAM2 JARID2 KANTR KCNC3 KCNC4 KCND3 KCNE5 KCNIP2 KCNIP4 KCNJ13 KCNK12 KCNK2 KCNK5 KCNMB2 KCNMB3 KCNN2 KCNN3 KCNQ3 KCNRG KCNT2 KCNV2 KCTD16 KCTD3 KDM4C KDM6B KDM7A KHDRBS3 KIAA0408 KIAA1217 KIAA1755 KIF14 KIF21B KIF5C KIT KMT2A KMT2C KMT2D KMT2E KRT34 KRTAP5-1 KSR2 KYNU LAMA2 LAMB3 LAMC2 LAMP3 LANCL3 LAPTM5 LARP6 LAYN LBH LCN2 LCOR LCP1 LCT LDHAL6A LDHAL6B LDLR LDLRAD4 LEAP2 LEMD1 LGALS9 LGI2 LGR5 LHFPL3 LHFPL4 LHX4 LIF LIMS2 LINGO2 LIPG LIPH LMO2 LMO3 LOX LPAR6 LPIN1 LPL LPP LPXN LRFN5 LRGUK LRIG1 LRIT3 LRP1 LRP1B LRP2BP LRRC15 LRRC17 LRRC19 LRRC37A2 LRRC4 LRRC49 LRRC66 LRRC69 LRRC70 LRRC71 LRRC9 LRRN3 LRRTM2 LRTM3 LSAMP LSMEM1 LUZP1 LY75 LYN LYPD3 LZTS3 MAB21L1 MAB21L2 MAB21L3 MACC1 MAFB MAFF MAK MALL MAML2 MAMLD1 MAN1A1 MAP1B MAP1LC3C MAP3K15 MAP3K5 MAP3K8 MAP6D1 MAPKBP1 MARCHF1 MARCHF3 MARCHF4 MARCKS MAST4 MATN1 MBD6 MBOAT4 MCHR1 MEGF10 MEOX2 MEP1B METTL24 MFSD2A MGAM MGAT4C MKI67 MLANA MMP1 MMP10 MMP12 MMP13 MMP3 MMP7 MMP9 MNMIP1 MPP2 MPPED2 MREG MRTFB MSC MSH4 MSMO1 MSS51 MSTN MT1A MT1M MT3 MTCL2 MTHFD2L MTMR7 MTSS1 MUC13 MUC16 MUC22 MUC6 MUSK MX1 MX2 MYCBP2 MYH11 MYH15 MYO1B MYO1H MYO3B MYPOP N4BP2 NAALAD2 NAB1 NAMPT NAV1 NAV3 NBEA NBEAL1 NBPF12 NCALD NCCRP1 NCKAP5 NCOA6 NDNF NDP NDRG2 NEB NEBL NEDD4 NEK10 NETO1 NEURL3 NEXMIF NF1 NFAT5 NFIC NFIX NFKB1 NFKB2 NFKBIA NFKBID NFKBIZ NGF NHSL1 NIM1K NKD2 NKTR NKX3-1 NKX6-2 NLGN4Y NLRC4 NLRP10 NLRP3 NME9 NMNAT2 NMUR2 NOD2 NOL4 NOS2 NOVA1 NPAP1 NPAS3 NPC1L1 NPHS1 NPIPB11 NPIPB3 NPIPB4 NPIPB5 NPNT NPPC NPTX2 NR0B1 NR4A2 NR4A3 NRG1 NRP2 NRSN1 NTN1 NTSR1 NUTM2G NWD2 NXPH3 NYAP1 OAS1 OAS2 OAS3 OASL ODAPH OGFRL1 OGN OIT3 OLAH OLFM2 OMD OMG OPN1SW OR10A4 OR12D2 OR14J1 OR2A14 OR2A2 OR2AT4 OR2D2 OR2D3 OR4F15 OR5V1 OR6A2 OR6T1 OSCAR OVGP1 P2RX7 P2RY14 P2RY4 P4HA2 P4HA3 PAPPA PAPSS2 PARM1 PARP14 PARP8 PAX8 PBOV1 PCDH12 PCDH19 PCDHA13 PCDHA9 PCDHGA10 PCDHGA11 PCDHGA12 PCDHGA9 PCDHGB6 PCDHGB7 PCDHGC3 PCDHGC4 PCDHGC5 PCK1 PCLO PCSK1 PCSK9 PDC PDCD1LG2 PDE10A PDE4A PDE4B PDE5A PDE6C PDE7B PDE8A PDE8B PDGFRA PDGFRL PDK1 PDLIM3 PDLIM4 PDZD2 PDZRN4 PEAK1 PFKFB3 PFKFB4 PGBD5 PGCKA1 PGM3 PGR PHF24 PHIP PHOX2A PI3 PIAS2 PIGR PILRA PIM2 PIP5K1B PIWIL4 PKD1L3 PKD2L2 PKNOX1 PLAC8L1 PLAGL2 PLAT PLAUR PLEK PLEKHG7 PLET1 PLN PLOD2 PLP1 PLPP3 PLSCR1 PLSCR2 PLXNA4 PM20D1 PMAIP1 PML PMP2 PNPLA3 PNPLA8 PODXL POLR2A POMZP3 PON1 POPDC1 POPDC3 POU2F1 POU2F2 POU3F1 POU5F1 POU5F1B POU5F2 PP2D1 PPFIA2 PPFIA4 PPM1E PPP1R3C PPP2R3C PPP2R5B PPP4R4 PRB3 PRDM1 PRELID2 PREX1 PREX2 PRG4 PRH2 PRICKLE2 PRKD3 PRKDC PRLR PROSER1 PROX2 PROZ PRPH2 PRRC2C PRSS37 PRSS48 PSMA6 PSMB10 PSME4 PSORS1C2 PTBP2 PTGER4 PTGES PTGFR PTGS1 PTGS2 PTK2B PTPN12 PTPRD PTPRH PTPRK PTPRZ1 PTX3 QSER1 RAB33A RAB38 RAB39A RAB40A RAB42 RAC2 RAD51B RAD54B RAD9B RAPGEF4 RAPH1 RAPSN RARRES1 RASA2 RASD1 RASGRP1 RASGRP3 RASSF2 RASSF4 RASSF5 RBM44 RCSD1 REC114 REL RELN RETREG1 REV3L RFTN1 RFTN2 RFX4 RFX7 RFX8 RGCC RGMB RGS7 RHBDL2 RHCG RHEX RHOJ RIMKLA RIMS2 RIPK2 RIPOR2 RIPPLY1 RND1 RNF113B RNF133 RNF144B RNF148 RNF152 RNF183 RNF24 ROBO1 ROBO4 RORA RPA4 RSAD2 RSKR RSPH1 RTN1 RTTN RUBCNL RUNDC3B RUNX1 S100A3 S1PR1 S1PR3 SAA1 SAA2 SAA4 SACS SAMD3 SAMD4A SAMD8 SAMD9L SAT1 SCARF1 SCG3 SCN1A SCN3B SCRG1 SCUBE2 SCUBE3 SDC4 SEC24A SEC24D SELL SEPTIN4 SERPINA10 SERPINA3 SERPINA6 SERPINB2 SERPINB4 SERPINB7 SERPINB8 SERPIND1 SERPINE3 SETD5 SEZ6 SFRP2 SFTPD SGCG SGPP2 SH3BP1 SHISAL1 SHOC1 SIPA1L2 SIRPB1 SIRPB2 SIRPD SLC10A1 SLC10A5 SLC11A2 SLC12A2 SLC12A5 SLC13A4 SLC15A2 SLC15A3 SLC16A10 SLC18A2 SLC19A3 SLC1A2 SLC1A3 SLC22A1 SLC22A13 SLC22A4 SLC24A3 SLC24A5 SLC25A36 SLC25A37 SLC26A4 SLC26A7 SLC26A8 SLC26A9 SLC30A4 SLC35G2 SLC37A1 SLC38A4 SLC39A14 SLC41A2 SLC43A3 SLC4A10 SLC6A12 SLC6A14 SLC6A4 SLC7A2 SLC8A3 SLC9C1 SLCO2A1 SLCO2B1 SLCO4A1 SLFN5 SLFNL1 SLIT1 SLIT2 SMAD3 SMC1B SMCO2 SMG1 SMIM18 SMLR1 SMOC1 SNAI2 SNAP25 SNPH SOCS1 SOD2 SOS1 SOX11 SOX5 SOX7 SOX9 SP100 SP6 SPARCL1 SPATA1 SPATA12 SPATA21 SPATA31F1 SPATA31G1 SPDYA SPDYE1 SPDYE5 SPDYE6 SPEN SPICE1 SPMIP2 SPOCD1 SPSB1 SPSB4 SRC SRCAP SRD5A2 SRGN SRRM2 SSC5D ST3GAL1 ST3GAL6 STAP1 STARD4 STC1 STEAP1 STEAP4 STIL STPG2 STPG4 STUM STX11 STX19 STXBP5 STXBP5L SULT1C3 SULT4A1 SUMO4 SUSD6 SV2A SV2B SV2C SVIL SWAP70 SYCP2 SYNJ2 SYT2 SYTL3 TACR1 TACR2 TANC2 TAS2R10 TAS2R13 TAS2R14 TAS2R19 TAS2R20 TAS2R3 TAS2R30 TAS2R31 TAS2R4 TAS2R43 TAS2R46 TAS2R5 TAS2R50 TAS2R7 TAS2R8 TAS2R9 TCAF2 TCHH TCIM TCN1 TEC TENM1 TET2 TET3 TEX13B TFAP2C TFPI2 TFR2 TGFBR1 TGM4 THAP10 TIAM2 TICAM1 TICRR TIFA TIGIT TLE4 TLL1 TLR2 TLR5 TMEM106A TMEM132A TMEM132D TMEM154 TMEM156 TMEM158 TMEM204 TMEM217 TMEM266 TMEM45A TMEM72 TMEM74B TMIE TMPRSS11A TMPRSS11D TMPRSS2 TMPRSS3 TNC TNF TNFAIP2 TNFAIP3 TNFAIP6 TNFAIP8 TNFRSF11A TNFRSF11B TNFRSF18 TNFRSF1B TNFRSF9 TNFSF13B TNFSF14 TNFSF15 TNFSF18 TNFSF8 TNFSF9 TNIP1 TNIP3 TOX3 TP53INP2 TP53TG5 TPBGL TPH1 TPRG1 TRABD2A TRAF1 TRAF3IP2 TREH TREML1 TRERF1 TRHR TRIB2 TRIM36 TRIM58 TRIM66 TRPA1 TRPC5 TRPM3 TSHR TSPAN18 TSPAN2 TSPAN33 TSPYL6 TSSK4 TTC6 TTLL7 TTN TVP23C TWIST1 TXK TXLNB UBAP1L UBD UBE2V1 UBN2 UBR4 UBTD2 UCN2 UGT1A3 UGT1A4 UGT1A5 UGT1A7 UNC13A UNC5B UNC5C UPB1 UPP1 USB1 USF3 USH2A USP31 USP34 USP50 UTY VEGFA VEGFC VNN1 VNN2 VPS13A VPS13B VPS13C VSIG1 VSTM2A WNK1 WNK3 WNK4 WNT16 WNT2 WNT4 WNT5A WSB1 WT1 WTAP XAF1 XDH XRN1 XYLT1 ZBED6 ZBTB20 ZC3H12A ZC3H12C ZC3H12D ZDBF2 ZDHHC21 ZEB1 ZEB2 ZFHX2 ZFHX3 ZFHX4 ZFP42 ZFPM2 ZG16B ZGRF1 ZKSCAN8 ZMAT1 ZMYND15 ZNF217 ZNF292 ZNF385C ZNF407 ZNF460 ZNF470 ZNF654 ZNF732 ZNF750 ZNF80 ZNF804A ZNF827 ZNF90 ZNFX1 ZP1 ZSWIM4 ZSWIM5

Column: mmc3.xlsx-cytokine-regulated_genes-Unnamed_11
Genes (708): ABLIM2 ACADL ACE2 ACMSD ACP5 ACP6 ACRBP ACSM3 ACSM5 ACSS1 ADAMTS15 ADAMTS3 ADCK1 ADISSP ADM5 ADORA1 ADSS1 AGT AIF1L AIFM3 AK5 AKR1B10 ALDH1A1 ALDH1B1 ALDH1L1 ALDH3B1 ALDH4A1 ALDH8A1 AMACR AMDHD2 AMOTL2 ANGPTL2 ANK1 ANK3 ANKRD1 ANKRD2 ANKRD29 ANKRD33 ANKS1B ANXA13 AP1M2 APOA1 APOE AQP1 AQP3 AQP4 ARHGAP20 ARHGAP24 ARSI ASAP3 ASB5 ASPNAT ASRGL1 ATP10A ATP6V1G2 B3GALT1 B3GALT5 B3GNT3 B4GALNT4 BAG2 BAIAP2L2 BCL2 BCL2L1 BCL7A BCO1 BEND6 BEST3 BICDL1 BIN1 BLNK C10orf62 C1GALT1C1L C1orf54 C2orf15 CA11 CABLES1 CABP1 CACFD1 CAMK2B CAMK2D CARD10 CARD14 CASR CAVIN2 CBLC CCDC141 CCDC154 CCDC160 CCDC198 CCDC78 CCDC85C CCKAR CCN2 CCNB3 CD14 CD177 CD24 CD96 CDC42BPG CDH16 CDH3 CDK15 CDKN1A CDKN1C CDNF CEBPA CELF6 CFAP184 CGN CGNL1 CHCHD10 CHDH CHL1 CHRD CHST9 CIMAP3 CISH CITED2 CITED4 CLCN4 CLDN2 CLTRN CMBL CNGA4 CNKSR3 CNR1 CNTN6 COBLL1 COL14A1 COL6A5 COMP COQ3 CPA4 CPEB1 CPNE7 CRACDL CRACR2B CRB2 CREB3L4 CRISPLD2 CRYAB CRYM CSDC2 CTNNA2 CXCL14 CYP1A1 CYP27A1 CYP2U1 CYP39A1 CYRIA CYS1 CYTL1 CYYR1 DBP DCDC2 DEF6 DEPTOR DGCR6 DHDH DHRS11 DIRAS1 DIRAS2 DKK1 DKK2 DLL1 DMKN DNAH2 DNAI3 DNAJC22 DNAJC5B DOC2B DOK7 DTX1 ECH1 EDAR EEPD1 EFHB EFHC2 EFHD1 EID2B ELFN2 EMX1 ENAM ENDOD1 ENPP2 ENPP5 EPHA5 EPHA7 EPHX2 EPN3 ERBB3 ESPN ESPNL ESRP2 EVPL EXOC3L1 EXOSC5 F12 FAAH FAHD2B FAM107A FAM131C FAM167B FAM171A2 FAM53A FAM81A FAM89A FBXO17 FCHO1 FCRLB FDXR FGB FGFR2 FHL2 FIBIN FILIP1 FLOT1 FLRT3 FMO4 FNIP2 FOXC1 FOXL2 FOXS1 FREM2 FRRS1 FUT1 GADD45A GADD45B GAL3ST1 GAL3ST3 GAPDHS GARIN5A GAS1 GASK1B GCSH GDF5 GIPR GJB1 GMNC GNPDA1 GOLT1A GPD1 GPM6A GPR143 GPR85 GPRC5B GPRIN2 GRAMD2A GRB7 GRHL3 GRIP2 GSTM2 GSTM4 GSTO2 GUCY1A1 HABP4 HAGHL HAVCR1 HAVCR2 HCFC1R1 HECW1 HES1 HES2 HES7 HHAT HIP1R HLA-DMB HLA-DOA HLA-DRA HLF HOGA1 HOXD9 HPGD HPN HR HS1BP3 HSD17B14 HSPB1 HTR1B HYAL1 HYKK ID2 IER5L IFFO2 IFITM1 IFITM10 IFITM2 IGSF23 IL17RE IL1R2 IL27RA IL33R IL36R IL6R IMPA2 INHBB INPP5D INSC INSYN2B IQUB IRAG2 IRF5 IRX3 IRX5 IRX6 ITGA3 ITGB2 ITGB4 ITGB7 ITIH5 ITPKB KANK3 KAZN KCNE3 KCNH1 KCNIP1 KCNJ1 KCNJ11 KCNJ8 KCNN4 KCP KDF1 KHK KIAA0513 KIF12 KIF17 KITLG KLF15 KLHDC7A KLHDC8B KLHL13 KLHL30 KLHL4 KLK6 KLRG1 KLRG2 KNDC1 KRT18 KRT19 KRT222 KRT80 LACTB2 LAMA4 LIPC LLGL2 LMNTD2 LMTK3 LOXL3 LRATD2 LRRC20 LRRC31 LRRC32 LRRC56 LRRC61 LYNX1 LYRM9 MAEL MAF MAL MANEAL MAOA MAP2K6 MAP3K14 MAP3K7CL MAPK15 MAPKAPK3 MARCHF10 MAT2A MBNL2 MBP MC1R MCF2L MCIDAS MDFI MEF2C MEGF9 MEST METTL27 MFNG MIA2 MIOX MLPH MMP11 MMP24 MMP28 MOK MPP7 MPZ MRPL12 MSRB1 MST1R MTARC1 MTSS2 MTUS1 MXRA8 MYL3 MYLIP MYLK MYLK2 MYO15B NAPSA NAT16 NAT2 NAT8 NHLRC4 NKAIN4 NMNAT3 NNMT NOX5 NOXA1 NPBWR1 NPR1 NPR3 NPY1R NPY5R NR1D1 NRARP NTF3 NTHL1 NTN3 NTN4 NUDT7 NUPR1 OGDHL OLFML2B OPRL1 OSGIN1 OSR1 OSR2 P2RX6 PADI1 PADI3 PAH PAIP2B PALD1 PALM3 PALMD PARD6B PCDH1 PCDH18 PCDH20 PCSK4 PDK4 PDZD7 PDZK1 PER3 PFKFB2 PGGHG PGM5 PHYHIP PHYHIPL PIDD1 PITPNM3 PKDCC PKIB PKP3 PLAAT5 PLCB4 PLCD3 PLD6 PLEKHA4 PLEKHD1 PLLP PLPPR5 PNOC POGLUT2 PPARG PPARGC1A PPIL6 PPL PPP1R1C PPP2R2B PROCA1 PRODH PROM1 PRR15 PRRG2 PRSS23 PSAT1 PSG1 PSG4 PSG5 PSG9 PTER PTPN1 QTRT1 RAB11FIP4 RAB17 RAB19 RAB26 RAB37 RAB40B RAI2 RAPGEF3 RASAL1 RASD2 RASL11A RASL11B RASSF6 RDH5 REEP6 RENBP RERG RFESD RFPL4B RGN RGS14 RGS4 RHOD RHPN1 RIPOR3 RLN2 RND2 RNF125 RNF182 RNF43 RNFT2 RORC RRAS2 RSPH14 RTN4R S100A14 SAMD11 SAMD13 SARDH SAT2 SBSPON SCEL SCN1B SCN3A SCN7A SCNN1A SCRN2 SDC2 SDSL SELENOP SEMA3B SEMA4A SERTM2 SFXN4 SGK2 SGSH SH2D3A SH2D5 SH2D6 SHMT1 SHROOM3 SIGLEC15 SIGMAR1 SIK1 SIRT4 SIX1 SKIDA1 SLC10A2 SLC12A3 SLC14A1 SLC16A12 SLC16A14 SLC17A1 SLC17A3 SLC22A11 SLC25A19 SLC27A2 SLC27A3 SLC2A2 SLC2A9 SLC34A2 SLC35F6 SLC38A11 SLC39A4 SLC3A1 SLC43A1 SLC44A3 SLC45A1 SLC47A1 SLC48A1 SLC5A10 SLC6A20 SLC6A6 SLCO4C1 SLITRK5 SMIM1 SMIM24 SMKR1 SMOC2 SMPDL3B SMTNL2 SNAI1 SNCG SNX32 SOCS2 SOCS3 SOD3 SOSTDC1 SPAG8 SPATA25 SPATA4 SPEG SPNS2 SPOCK2 SPON1 SPON2 SRGAP3 SST ST6GALNAC5 ST8SIA4 STK32A STK32B STMN3 STON2 SUCNR1 SUSD3 SYBU SYNC SYNE4 SYNGR1 SYPL2 SYT10 SYT12 SYT13 SYTL1 SYTL2 SYTL5 TAS1R3 TBC1D2 TBC1D30 TBX6 TEAD4 TEKT2 TENM2 TENT5B TFAP4 TFEC TGFBR3L TGIF2 THPO TINAG TINAGL1 TIPE3 TM4SF18 TM4SF4 TMEM139 TMEM150C TMEM176B TMEM184A TMEM196 TMEM238 TMEM252 TMEM253 TMEM37 TMEM38A TMEM86A TMPRSS4 TMT1A TMT1B TNR TNS2 TPD52L1 TRAM1L1 TRIL TRMT1 TRMT9B TRPC6 TRPC7 TRPM8 TSHZ1 TSPAN12 TTC39A TUBAL3 TUBB3 TUNAR TXNIP TYSND1 UBXN10 UGT1A6 UGT1A9 UGT2A3 UGT2B11 UGT2B4 UNC5A UNC5CL UPK1B USH1C USP2 VASN VAT1L VAV3 VGF VSIR VSTM2L VSTM4 VWA5A VWA7 WDR17 WDR72 WDR88 WFDC1 XKR9 XPC YBX2 ZBED2 ZBTB16 ZNF385B ZNF385D ZNF474 ZNF503 ZNF556 ZSCAN31
